Paper: PMC10214295 (part 1 of 2)
Gene lists read by software from the paper's tables and supplementary files (Rummagene). Names were converted to human gene symbols, whatever the organism studied; row order is not kept.

Column: mmc2.xlsx-Human_Islets-Ensembl_Gene_ID
Caption: and 3147 differentially expressed (DE) genes (adjusted p-value < 0.05), respectively (Figure 1A and **Table S2**)  Table S2. Differentially expressed genes in human islets and EndoC-βH1 cells, related to Figure 1
Genes (1373): PGM2L1, ALB, KLF13, OTULINL, RTN4RL1, MARCHF8, CSRP1, CCN4, PAX6, ACTG1, ABCG1, OGDHL, RAB40C, DNM3, GIMAP5, AZGP1, MYORG, CLUH, NR3C1, TIMP1, ATCAY, MMRN1, ENAH, IFITM2, CRELD2, IL32, FBXW7, RIMKLA, AMY2B, SORBS1, SIX2, RBP1, ZDHHC2, ISL1, CD99, OGT, BRS3, C1QC, GCNT4, SNED1, GLA, TENT5C, SNCAIP, PPP1R3C, CLIC1, KLF10, IL23A, H1-4, COBLL1, AVPR1A, NBEAL2, ABO, MET, CAVIN2, AEBP1, ABHD12, EDNRA, HES1, PHTF2, CPD, TDRD9, ING2, SYT7, MXD4, ATP6V1G1, C5AR1, TBC1D8, PI15, ACCS, IER5L, SPARCL1, INSR, NELL2, SLC7A2, CLIP4, MAPK10, COMP, BMP5, ANGPTL2, GREB1, CHODL, NECAP2, IAPP, PCSK1, ZNF831, CA8, ASB9, CFAP95, EFEMP1, CEP170, CADPS, LMTK2, GLP1R, SPON2, LGI3, TNFRSF19, PID1, CRYBA2, SEMA4B, TMEM158, SKIL, RALGDS, IRAK2, PPARGC1A, ANO1, TMEM236, H4C14, REG3G, PTPRN2, NLRP1, MMP9, TUBA1A, S100A6, GAD2, ACOT11, SERPINA5, ECM1, PNP, P4HTM, ZBED3, PIAS1, GPR6, IRAG1, IRS2, KIF5A, GRB10, NPTX2, ANXA6, PTAFR, BANK1, TBC1D30, MRLN, CDKN1A, ASAP1, PCDH10, TTYH2, AKT2, ST18, PPP5C, NPY, MT1F, G0S2, ARL15, LPL, CASTOR1, SOCS1, RRAD, MUC1, MBNL1, SRXN1, TRAF1, PAQR8, SLC30A2, GJD2, KLF9, FLVCR2, SLC6A4, ETNK2, GPR68, TRAM2, LMO3, FADS1, CD36, CCDC3, DAPL1, ALDH1L2, GAP43, MICAL2, TNFRSF12A, FLRT3, NEDD9, TOB2, VCAN, APCDD1L, SHROOM3, GCK, SELENBP1, NCAM1, IRAK3, EXOC8, GALNT18, ACSL1, NT5DC2, TOGARAM1, SMCHD1, FHOD3, BEX1, COL10A1, SCN1B, C1QA, CLDN5, S100A11, RASSF8, BCAM, ACKR3, CILP, NFE2L1, THBD, MARCHF1, RPS6KA3, CEBPD, HBEGF, CLTCL1, FNIP2, IL6R, H2BC8, THRA, TNC, EDARADD, PDGFA, PTMS, GPRIN1, GINS2, ZNF853, RASSF4, SCN9A, PPFIBP1, PRDM11, TUBB6, ROR1, C1R, GLUD1, ATF6, ITGA1, FABP4, COQ8A, COL18A1, GUCY1B1, AMPD3, TAGLN, TUBA4A, IFITM3, HLA-B, TMEM87B, ITGA7, C4BPA, ARAP2, LSAMP, GC, VIM, LAMB3, CSMD2, MAGI2, NR4A3, ABLIM3, KLHL41, SEMA7A, ANKRD23, SLC22A4, ENO1, SERPING1, PALM2AKAP2, PCYT2, NR1H4, BMF, RAB3IP, WDR25, MYO10, RBM20, CHMP1B, KLF6, MLLT3, INPP5F, CDC14A, SLC7A14, PAIP2B, SRPX, FAM163A, MT2A, UBD, PRR15L, TREM1, TFPI, HIGD1A, NACAD, EYS, XK, SSC5D, GPR34, PDLIM3, PLK2, AJAP1, MMP12, ARID5A, LRFN2, TMOD1, NAB2, VWF, CLPTM1L, HGD, SDS, IER5, FGF2, BMAL2, ARHGAP12, CNOT12, FN1, NAV3, GCLM, DOCK7, ATP1B1, LRP10, KCNAB1, RPS6KA2, PPP2R2B, EDIL3, C1QTNF1, SPTBN1, MIMS2, USP2, TUBB, ADIRF, PMEPA1, GABARAPL2, RSAD2, VEGFA, ABCC5, UBA6, ARL5B, B3GNT5, COL5A3, C1QB, DUSP1, BPIFC, NCOA7, CHL1, C1S, TPM4, GLT8D2, CXCL1, ATOH8, HMOX1, MT1X, GPRIN3, SFRP1, SPC25, SEZ6, BNIP5, JAK1, POMGNT2, GTF2IRD1, SGK1, ACAT2, MMP19, CASTOR2, KLKB1, HPX, SESN3, ITGA2, ZC3H7A, ST3GAL6, PHLDA1, C6, BAIAP2, CDH2, POGLUT3, SLC16A7, IQSEC1, A2M, SPTSSB, WDFY2, OCIAD2, PMAIP1, ALCAM, FAM177A1, UCN3, IL33R, CYFIP2, EFNA1, NHS, KCNJ16, FHL5, PTPN3, APMAP, GOLGA7B, TRPV6, PDZD8, MAF, CTNNA1, PPM1L, HIP1, WWC1, HIVEP1, ABCC8, VWA5A, OPTN, TTC39C, PPARA, LAMA2, OLFM2, TFCP2L1, B3GALT2, SLC4A8, EOLA1, FAXDC2, ARRDC4, PFKFB2, TPPP3, SAMD5, PAWR, SUCNR1, MAB21L4, TLR5, SIM1, FDPS, BCL9, RCN1, CNRIP1, ITGA10, FILIP1L, TAGLN3, SYT16, COL8A1, FRMD6, PHKA1, SYT8, ADAMTSL2, FYB2, STMN2, SYNDIG1L, AKR1C1, YWHAH, NECTIN3, DNAH5, TCAF1, ARRDC3, CCND3, FZD1, HSD11B2, GAREM1, MBOAT4, ARL10, FOXP1, MBTPS1, ASCL1, ZNRF1, JAG1, KL, RAP1GAP, NRP2, RAP1GAP2, TIMP3, ZDHHC9, KCND3, CCDC80, DACH2, CD5, APBB1, IL24, F2RL3, PEA15, AHCYL1, INSIG1, GCFC2, COL15A1, ENDOD1, CCDC6, PDK4, MUC13, LOX, COBL, SHH, PEBP1, KCNH6, IARS1, MT1G, TMTC1, IDI1, PPP1R15A, LIF, WDR72, GLS, EGF, LRRTM2, STRADB, TUBA1B, SDK1, CNTN3, DHCR7, SLC6A19, FFAR4, ATP2A3, LRATD2, KRT6B, HERC2, VAV2, SOX9, GNE, PXK, NUDT16, IDS, RND3, NAP1L1, HSPH1, ERICH5, LDLRAP1, SCUBE2, SBNO2, ACLY, SEMA6D, EDN3, MGP, SAMHD1, ZHX3, CRACD, XPR1, EMB, KIAA1671, TRIM8, DAAM2, STK39, PIK3R1, FAT1, RGS9, GIMAP6, CKB, BHLHA15, GGT5, MAFB, SPSB1, PDGFRA, PLEKHH1, GRIA4, KCNQ3, STAT1, ESM1, DUOX2, DLG5, SOX11, SLC19A2, TNFRSF11A, KCNJ11, CDK6, KCTD11, WDR13, HIF3A, MCF2L, TOX, VPS37A, CALCRL, SYNJ2, ACSS1, SORL1, CHP1, MAP3K5, CAVIN3, PRPH, JDP2, PPP1R1B, CD163, NR0B1, GSTM2, SSTR2, UBE2QL1, RNF144A, RAB3B, IGSF11, SGK2, BHLHE40, TNFSF10, CD44, TBL1XR1, SDC4, RASGRP3, SLC22A3, AGAP1, F10, EXPH5, MYL6, IL33, TSKU, IL6, ARHGEF3, ELMO1, EMILIN1, ATP13A3, H2AC6, MDK, SYT11, ERO1B, AASS, TMPRSS2, VWA8, DNAJC22, IFITM1, FGL1, B3GNT3, KCNC4, BACH2, GCAT, CDH3, STXBP5, ID4, GLIPR1, MMP1, UCHL1, SHISAL1, CEMIP, TENM3, SV2B, ADORA3, UGDH, TSHZ2, RAB15, LCP1, CRABP2, WARS1, RFFL, ALDH1L1, F8, LLGL2, ZBTB22, TNFSF15, TMEM45B, PKIA, OPN3, TXNIP, SOX4, NBPF1, PDK3, ACTR3, NEFH, LGALS1, ECEL1, JCAD, UNC5A, PRKACB, SYT14, NES, S1PR1, LGALS4, LDHA, SLC27A3, ARSK, IVNS1ABP, IL11, ID2, CDX2, ERAP1, F11, MLIP, NID1, EGR1, RUNX1, PARM1, RNASE1, YPEL2, NPAS4, TSHZ3, TCN2, MAOA, ABAT, NKX2-2, TNFRSF11B, CCNQ, TANC2, INSM1, PRELP, DTX3L, ME3, TIPE3, PFN1, SLC44A2, RASGRF1, WHRN, TFEB, CPNE3, PPP1R14C, FFAR2, CRYZ, MRO, BAMBI, CDC42EP4, RAB11A, GAPDH, TCAF2, TBC1D10A, MYH10, UBASH3B, TNFAIP8, AAK1, GLRX3, HDAC4, AGFG1, RIPOR2, TEP1, GP2, SERTM1, RIN2, ARSB, EPS8, RAB26, SST, C8B, DUSP26, SLC2A13, DDIT3, IRF1, ASXL1, PLA2G7, CDC42EP3, SCPEP1, H3-3B, GCH1, MCF2L2, CFL1, FAP, CSGALNACT1, POLG, RAB3GAP2, USP9X, LAMA4, PDCD4, CALCB, NCF2, KIRREL3, MAGED2, AMIGO2, LOXL4, TNFAIP2, FAM222A, RNF213, ACP3, MAT2A, NCAPD2, BSCL2, FKBP5, TMT1A, SQSTM1, CLDN4, ITGB1, TMPRSS4, ZNF608, CES4A, IGF2, SCNN1A, FAM110B, C1GALT1, PTK7, TCN1, CLDN2, TMEM150C, SUCO, MACC1, FLOT1, CYB5A, KCNK16, ACKR2, TXNRD1, KCNT2, PTGFRN, FGFR3, MUC15, HOMER2, MME, MGAT4C, VIPR1, PDXDC1, PERP, OCRL, MX1, ACACB, MRAP2, HBP1, H4C15, APOBEC2, SCD, ARSG, DYRK3, SOBP, SULT1C2, DHTKD1, KLF15, FPR1, TECR, FAM107A, PGRMC2, LXN, ETV1, IL1B, NFKBIZ, CMTM3, HKDC1, SUSD2, ITGB3, MT1M, ADRA2A, SLC45A3, PASK, LAPTM4B, NHERF1, CDKN2B, MMP10, TNIP1, PTGDR2, PRLR, CD200, GPM6B, LMO1, MID1, TMEM63C, ORAI2, PLIN2, MIOS, SEC22C, CTAGE6, NNMT, PECAM1, PPP2CB, NKD2, ADGRG2, SLC15A1, SGCD, CCDC127, SORT1, FLRT2, CHGA, KDELR1, ICAM1, RB1CC1, SIX3, FFAR1, AKR1C2, PLCH2, LAMP5, BTG2, GIMAP4, CSRP2, DGAT2, ESRRG, TNS2, MYO1B, CLEC14A, PDLIM7, CDH6, LBP, PLAU, CXCL8, GDF15, SLC12A2, SEL1L3, TGFBR3, TMEM132B, CDH10, EEPD1, TLE1, ERBB3, ELAPOR1, EEIG2, CD81, G6PC2, GCLC, PITPNM2, LMNTD1, ANK1, STK36, FBXO17, NFIB, PPM1E, RASA4B, MEGF9, SHROOM2, COL5A1, SEC11C, RIT1, SRSF3, MSANTD3, GJA1, SLCO5A1, CHST8, HELZ2, TP63, THBS1, DCBLD2, GPCPD1, PCP4, FBLN5, AMACR, UGP2, TUB, AMOTL1, ELN, SRGN, CXCL5, SLC6A20, STX12, BNC2, NT5E, SPPL2A, SERPINF1, BMERB1, ANGPTL1, GPX2, NISCH, CRH, PAK3, HAS2, PDE3B, GEM, IL18R1, MMRN2, CNN1, ARL4D, IGSF1, IL18BP, BEGAIN, FKBP1B, PLA2G4C, SLC30A8, GAS1, PDE8B, TACC1, KCNK1, LOC102724428, PAM, BTG3, PPP1R3B, HLF, TFF1, DHX32, RTN4, ABHD14A, APOL4, PCDH7, TUBA1C, VMP1, ELL2, FAM131C, SLC29A1, ATP9A, H6PD, VIL1, RAB3D, CCL26, KLHDC8A, CHRNB2, ACAT1, C7, KANK4, GNAZ, H2BC5, CMPK2, SASH1, RBP4, PDZK1, CNKSR2, NPR1, NET1, IRGQ, PER1, RGPD2, KAT2B, VLDLR, ESR1, SLC36A4, PCYOX1, AR, CALCOCO2, TUBB3, RGS17, AQP1, STK38L, CHRNA3, GALNT10, RAP1B, SERPINF2, C14orf132, SLC43A2, TMSB4X, DOCK10, PLD1, RND1, IL1R1, HPN, MMP16, TPCN1, NFIA, JMJD1C, ENO2, VTN, C12orf75, SERPINB7, NFKB2, PLEK2, SUSD6, SLC3A2, RAB11FIP1, ARMCX6, CNP, LIPH, SLC39A6, SMPD1, DST, QSOX2, CIROZ, SOCS3, SCG5, TPPP, IGFBP5, CNGA3, H2BC21, CREM, MAST4, NMNAT2, TNFAIP6, PTPRJ, TMEM132A, WSCD2, SERPINE1, DYNLT3, DPYD, TIAM1, TCIM, ZNF540, SNX22, PLAUR, DIRAS3, ARVCF, IL1A, C2CD4A, SLC5A3, C5, ENPP2, TMEM204, MCCC1, GPD2, DNAJC12, ZNF462, VGF, GPRASP2, WNT7A, FABP5, PRSS23, LMCD1, EPAS1, TPM1, GREM2, ALDH2, FTL, NKX6-1, PRKCH, TMEM61, KDR, C6orf89, TMEM64, ALDH3B1, EPG5, LNX2, ADRA2C, MSMO1, NPNT, ALDH1A1, FAT3, RERG, LRRTM3, LAMC2, SSH2, RYR2, MARK1, SIPA1L2, PAPSS2, CCL2, PTGS2, NSG1, RHOQ, ANTXR2, CACNA1H, NEDD4L, TYK2, JUNB, ZDHHC23, SELENOP, PDX1, PPM1B, SGIP1, MOB3B, EPB41L4B, SLC35D3, E2F7, KLHL21, VSIG4, SLC1A3, TACC2, KCTD12, APBB2, FOXO1, IER3, TLN2, LRG1, SMIM3, CACNB2, SGPP2, HMGB1, TSC22D3, EHBP1, FAIM, FBXO31, COL7A1, HS3ST1, TMEM37, PTPRZ1, PSD4, MACF1, CHKA, PCSK6, MEIS2, ZNF860, KLHL2, SHMT1, MAP6D1, ABLIM1, COL22A1, CTSD, SVEP1, ZNF385D, SKI, OSBPL1A, C1QBP, PRUNE2, SCN3A, CYP3A5, KMO, DCP2, KCNK17, MTURN, ELAVL4, KCNJ8, IGF1R, SMARCA1, EPHA4, STING1, ST6GALNAC5, PLOD2, DSCAM, IQGAP2, ZC3H14, PLAGL2, ITGAV, RGL1, MINAR1, TLL2, LRP11, DISP3, AMY2A, TTLL12, P2RY1, TNFRSF21, OTUD4, PLXNA1, CDH11, DPYSL3, ADAMTS1, CACNA1D, ZBTB16, SLC6A6, ADAMTS12, VSIR, ERG28, EDNRB, ZNF189, GPR179, SLC16A12, PCDH12, MPZL2, ALDOA, CDC42SE2, FOXP2, RHOBTB1, SLC39A14, KCNK3, RASGRP1, KDM6B, GPAM, EVA1C, PODN, MKNK2, MTSS2, ALDH6A1, FMN1, C2CD4B, EFR3B, ISLR, XG, IL1RN, OSGIN1, VCF1, TECPR1, STON1, ACP5, MSN, GAS2, DNAJA4, TBKBP1, TOR1AIP2, PRSS8, CPLX2, MBNL3, PCK1, STAB1, QPCT, A1CF, GIPR, SLC18A2, RALGAPA2, DSC2, CDH22, NDRG2, MARVELD3, SLC38A4, ATP2B2, DCN, RASD1, CIITA, ACVR1, TUT7, BBS5, KANK2, GNAI1, CEP126, SLC37A4, RASA4, BAG3, NT5DC3, RHOBTB3, DYNC1I1, CTSC, NAXE, SYNGR4, ADAM12, APCDD1, SMIM24, PDLIM4, INPP4B, PRXL2A, SLC16A9, SRD5A1, VAT1, DHRS2, RGS5, PKP2, SUSD4, TAGLN2, KCNH2, ADGRG1, ESYT1, MT1E, ITGA5, PLXNC1, SIK1, MMP14, SSTR5, MCHR1, C1RL, PPP4R4, TGFBI, GJA3, H1-0, TGFBR2, CARD11, LSS, GTF3C1, BDKRB2, SAA2, AGT, CYLD, ADGRD1, PARP9, DDAH2, TSC22D1, MTMR11, PTP4A3, CDC42BPG, HMGCR, ATP2A2, SHISAL2B, AHNAK, HELB, SLC17A6, CADM1, RANGAP1, GREM1, MRC2, DBN1, CACHD1, RHOB, UNC5CL, FAM181B, TRNP1, CHST7, TP53INP1, ITGA9, NPPB, CALM2, BEX4, ABHD2, KLHL5, NRSN2, MYO3A, DUOXA2, ERRFI1, MAPRE1, FXYD2, GYG1, B2M, GRAMD4, HYAL1, DDR1, CHST4, KLHL29, IGFBP3, TMEM130, NQO1, TMEM119, PSME2, SLC7A11, TPH1, HS3ST3A1, SIGLEC10, PDGFB, SYT4, GPC1, SCARA3, KCNA5, REPIN1, HLA-F, MARCKS, SH3RF1, APOLD1, CYP1A1, UNC5D, CC2D2A, ARHGEF26, PGR, THSD4, CTSB, KIAA0040, EMP2, NAT16, F5, RGS4, CRISPLD2, VAT1L, ATP1A1, MED9, ID1, TMEM200A, TAB3, ITGBL1, SPHK1, NAV2, GYS1, RPH3AL, YPEL5, C22orf42, MMP7, MRC1, INHBA, RXRA, TUBB2B, PTPRN, SPRY1, NDC1, PNRC2, APOD, NTN1, CRY2, TGFB1, PCSK2, RELB, CDKN1C, NREP, KCNJ6, IGFBP2

Column: mmc2.xlsx-Human_Islets-Gene_Name
Genes (1374): ANXA6, GPD2, CC2D2A, PCP4, EGF, DST, OGDHL, TREM1, PDE3B, BRS3, PTP4A3, ADAM12, PDZK1, ABLIM1, CSRP2, CHST4, CD99, REPIN1, BHLHA15, ITGB3, ENPP2, GLRX3, TMEM130, NCAPD2, TECPR1, PLIN2, FABP5, CRACD, INSM1, RAB3B, HBP1, SCD, SERPINF1, VPS37A, HMGCR, ADRA2C, ZBTB22, NR4A3, AJAP1, GEM, ESR1, PTGDR2, RGS9, VGF, LOXL4, ZNF385D, NET1, RND3, CD44, BCL9, SYNJ2, RGS4, COL5A1, OPTN, PLAUR, PNP, PLAU, DBN1, ARL5B, FILIP1L, SOX9, IGF2, VEGFA, HMGB1, ACP3, H2AC19, TPCN1, KMO, ATP9A, IFITM1, FTL, KLF6, CARD11, TMEM200A, C1GALT1, ACAT1, C5, FPR1, TIMP1, EPB41L4B, CHMP1B, CDC42SE2, CYLD, RUNX1, CES4A, SMPD1, STAT1, ZDHHC23, CCDC80, LRP10, AMOTL1, RASA4B, TP53INP1, HAS2, CIROZ, NDC1, CLIC1, PTMS, HS3ST1, SLC6A19, TFPI, RBP4, APCDD1, IQGAP2, ELMO1, CHRNB2, PDLIM3, PPP1R3B, MID1, ADGRG2, WDR25, MKNK2, ASXL1, ABCC8, PTAFR, FAM222A, CAVIN3, B3GALT2, ROR1, TCAF2, SASH1, OSBPL1A, CACNA1H, THSD4, NKX6-1, WSCD2, ZDHHC9, TMT1A, JUNB, NCAM1, RGS17, NDRG2, NEFH, CDH6, TRAF1, STMN2, TIPE3, MGP, COL8A1, EXPH5, OCIAD2, KCNC4, GCH1, SERPINB7, TPM4, TGFB1, SCG5, GCFC2, TTYH2, TNS2, LAPTM4B, H2AC18, F2RL3, RTN4, NACAD, EFNA1, TPPP3, RASGRP1, FGFR3, NHS, RYR2, KCNJ8, CCND3, TMEM132A, VWA5A, DNAH5, FOXP2, SLC15A1, WWC1, ARL10, IL24, CLIP4, ATF6, TACC1, RSAD2, MARCHF1, TENM3, SH3RF1, EEIG2, MT1X, GOLGA7B, MBOAT4, CNOT12, TNC, RHOQ, PRDM11, IQSEC1, ACTG1, MEGF9, CCL26, RELB, SNED1, SLC6A4, MGAT4C, PSME2, DDR1, SCN1B, RXRA, RPH3AL, PMAIP1, ADIRF, DOCK10, CLUH, MIMS2, ENAH, FHOD3, PPFIBP1, SPPL2A, TRPV6, PPM1L, E2F7, GAREM1, QSOX2, SYNDIG1L, SSH2, PAWR, PDLIM7, ING2, GAPDH, MRC2, TSC22D1, POLG, GALNT10, GCAT, SOBP, HIVEP1, ATP2A2, COBL, KLF10, CDKN1C, SLC43A2, ID4, CNKSR2, RAP1GAP2, ALDOA, EPS8, SAMD5, ARHGEF3, DDAH2, RAB11A, AMY2A, EPAS1, MEIS2, TFEB, FFAR1, SLC19A2, RB1CC1, RGL1, SKIL, DACH2, PASK, H4C14, LAMA2, KLF15, PMEPA1, FZD1, ACKR2, ACSS1, CDH11, ASCL1, ERBB3, FFAR4, PLCH2, MMP1, DYRK3, GLP1R, A1CF, GGT5, SYT11, SLC16A9, ZHX3, SLC17A6, APCDD1L, PPP1R15A, CALCB, ADAMTS1, C1S, RASSF8, GNAZ, PCYT2, SGK1, RBP1, CCDC3, DPYD, MMP12, TMEM132B, CALCRL, ACACB, WNT7A, ICAM1, PLEKHH1, DUOX2, RALGAPA2, PFN1, PRUNE2, LIF, SEL1L3, FKBP1B, PDGFRA, CPNE3, IL32, SRSF3, AHNAK, IDS, MUC1, SORBS1, MMP14, ADGRD1, TXNRD1, ZBED3, PDGFB, SYT16, PECAM1, TUBA1B, SPON2, CLDN4, SLC7A14, GPAM, CREM, IER5L, TUBA1C, CTSB, PCSK2, GLT8D2, RAB3IP, AAK1, ITGA2, SYT14, H4C15, HLF, FDPS, SLC12A2, SLC2A13, STRADB, ERO1B, PFKFB2, SMIM3, ELAPOR1, CACNA1D, MRO, PNRC2, FAM131C, SUSD4, IL33R, DUSP1, IL18R1, EYS, TMEM158, CAVIN2, TGFBR2, NFKBIZ, PTPN3, AVPR1A, RERG, MAGI2, PHLDA1, SUCO, PTK7, KLHL5, AKR1C2, PPP1R14C, KCNK1, RAP1GAP, KDR, MYO10, ID1, EVA1C, APOL4, GPR179, RNF213, TTLL12, KANK4, CA8, APOLD1, SSTR5, DHTKD1, VSIG4, MAFB, LLGL2, C2CD4B, CDC42BPG, PI15, VIL1, C1RL, VCAN, IGFBP5, KLHL21, LIPH, CRY2, AR, DHCR7, VTN, ALDH3B1, PTPRJ, GCLM, CDH22, RASSF4, GIMAP5, PARP9, COL7A1, AASS, PLOD2, CCN4, ITGA10, TAGLN3, FAM107A, NPAS4, STAB1, KCTD11, WDR13, RCN1, MAP6D1, RASD1, C7, GJA3, SIX2, SV2B, IGFBP2, MARVELD3, JAK1, ACCS, CCL2, SYT7, MOB3B, TSHZ2, IL33, CDKN1A, PDE8B, NNMT, SNCAIP, SSC5D, NT5DC3, VIM, COL10A1, RAP1B, PEA15, SKI, CMPK2, C22orf42, KIAA0040, SDC4, CXCL5, PLEK2, TNFRSF21, FOXO1, GAS2, CCDC127, IER3, LMCD1, DOCK7, MT1M, SGPP2, SOCS1, TNFSF10, TAGLN2, SEMA6D, ATP1B1, ISLR, APBB1, ARSB, NPY, NFE2L1, RHOBTB1, PDK3, FAIM, FKBP5, MINAR1, ZNF540, HMOX1, SLC39A14, KL, FBXW7, BEX4, LCP1, HLA-F, FLRT2, ID2, MCF2L, INSIG1, NR1H4, CMTM3, ERRFI1, FNIP2, HLA-B, PAK3, ANO1, BNIP5, GRIA4, TLN2, GYS1, SLC16A12, CD36, LMTK2, SPHK1, INSR, S100A6, RNF144A, AQP1, ALB, SMIM24, TSC22D3, LAMP5, SOCS3, SGIP1, ZC3H7A, ETV1, SUSD6, DDIT3, BHLHE40, PIK3R1, CHKA, SST, CDH3, EXOC8, TANC2, ATP1A1, GTF3C1, TGFBR3, MXD4, MAPK10, MAB21L4, SLC30A2, NCOA7, BEX1, PLD1, UBASH3B, ENO2, IFITM3, PAX6, KDM6B, IER5, STXBP5, VSIR, TRAM2, MBNL3, SDK1, HELB, BDKRB2, TRNP1, KCNAB1, BAMBI, ADGRG1, CFL1, ME3, KIF5A, HGD, CRYBA2, MMRN1, RHOBTB3, SEC11C, TMEM150C, SERPINA5, GPR34, EFEMP1, ARL4D, PPP1R1B, THBD, TFCP2L1, QPCT, KANK2, LRG1, CILP, FAM163A, DSC2, LXN, EPG5, IDI1, ENO1, TENT5C, GIPR, ENDOD1, MYORG, S100A11, DNAJC22, AEBP1, NAXE, HKDC1, LGALS1, NBEAL2, NKD2, ARMCX6, PTPRN, SHH, SERPING1, TMEM204, TCIM, BMP5, SQSTM1, ARSK, GJD2, B3GNT5, PKIA, ATP6V1G1, F8, GNE, IGSF1, IRAG1, COL5A3, NLRP1, DAAM2, H2BC8, PERP, SPTBN1, C1QB, MDK, MBNL1, G0S2, FABP4, PRPH, TLL2, RPS6KA2, STING1, OPN3, TNFSF15, PARM1, IGSF11, RALGDS, SPRY1, TUBB, POGLUT3, C6orf89, IL1B, C8B, RIMKLA, CASTOR1, LAMC2, ZNF462, PCSK6, IARS1, KCNJ6, COL22A1, NKX2-2, DNM3, CNP, SRPX, SFRP1, BNC2, CALCOCO2, C1QBP, TMEM45B, LGALS4, PDX1, SEZ6, EMB, LRRTM3, ZBTB16, SYNGR4, EPHA4, GLS, SCNN1A, MAST4, PHKA1, ABHD14A, ELL2, STON1, LRFN2, TOR1AIP2, BANK1, PALM2AKAP2, NT5DC2, RGPD2, UNC5A, TACC2, H3-3B, MCCC1, SESN3, TMEM119, SYT4, UBE2QL1, ATP2B2, ANGPTL1, NECTIN3, XK, BAIAP2, UCHL1, FRMD6, IRAK3, HDAC4, SMARCA1, NEDD9, MYO1B, ABCC5, GCLC, OSGIN1, FLRT3, MSMO1, RASA4, ACAT2, KCNJ16, PTGFRN, ZDHHC2, CHST7, SHMT1, LMO3, CRYZ, TOGARAM1, AGT, ABHD2, CEP170, DYNC1I1, SHROOM2, DUOXA2, ORAI2, PPP5C, FLOT1, AGFG1, EFR3B, KLHL2, ALCAM, RASGRF1, UGDH, TNFRSF11A, SGCD, TDRD9, CPD, AMACR, CLPTM1L, ADRA2A, RAB3D, SLC38A4, PDCD4, RND1, ECEL1, NAV3, GABARAPL2, FBXO17, C5AR1, VAT1L, GAS1, AMPD3, CALM2, ARHGAP12, CDH2, KLHDC8A, POMGNT2, PCDH12, SULT1C2, ANKRD23, CASTOR2, ABO, SOX11, SPC25, CYP3A5, CXCL8, EHBP1, AKT2, ALDH6A1, USP2, CDC42EP3, PTGS2, CHL1, KLF13, PLK2, EGR1, TNFAIP8, NPTX2, KCNJ11, ST6GALNAC5, MICAL2, CACNB2, PLA2G7, GYG1, IRF1, ATP2A3, PAQR8, SEMA4B, TNFRSF12A, IL1A, BEGAIN, ITGA1, LMNTD1, UCN3, HSPH1, CCDC6, SHISAL2B, CYB5A, INHBA, PITPNM2, MIOS, MAT2A, PPP2CB, HYAL1, TAGLN, DSCAM, NBPF1, MARCKS, KCNA5, CPLX2, P4HTM, G6PC2, STK39, PCK1, UNC5D, SIM1, ACTR3, KCNK17, PPP1R3C, LMO1, SRXN1, LRATD2, SMCHD1, ADORA3, SDS, VAV2, NR0B1, HOMER2, PAPSS2, ARAP2, PRKCH, EEPD1, NELL2, C4BPA, FAT3, SLC16A7, TCN1, TUT7, PRELP, MLLT3, GNAI1, THRA, NCF2, SLC7A11, C1R, CLDN5, MAF, RIT1, GPCPD1, BAG3, ITGA5, CDKN2B, SLCO5A1, TMOD1, DNAJC12, GDF15, REG3G, TMEM61, STK38L, FGF2, PDGFA, IRS2, ITGA9, ACSL1, DCBLD2, ESRRG, LDHA, BTG2, SLC39A6, C12orf75, PRXL2A, TGFBI, BSCL2, MED9, LPL, CSMD2, KAT2B, GTF2IRD1, SLC6A6, IGF1R, TMPRSS4, EOLA1, MACC1, MTMR11, TAB3, CADPS, ADAMTS12, CHST8, PXK, MAPRE1, RANGAP1, ABHD12, PLA2G4C, SEMA7A, SHISAL1, LRRTM2, DTX3L, GAP43, CD200, RNASE1, GJA1, ACVR1, MMP16, GREB1, ALDH1A1, NTN1, SCN3A, SIPA1L2, PLAGL2, ZNF608, FFAR2, ARRDC3, RRAD, FADS1, TIMP3, MUC13, SIX3, SCARA3, SRGN, NAP1L1, GSTM2, APOBEC2, NFIA, EDNRA, BACH2, CRISPLD2, LSAMP, PPP2R2B, SBNO2, SERPINF2, PLXNC1, UBD, ATCAY, IGFBP3, KIRREL3, B3GNT3, TMTC1, BTG3, IL6R, SELENOP, SLC7A2, MMP9, AGAP1, ANK1, NRSN2, ZNRF1, IL18BP, SUCNR1, CDC42EP4, TCN2, CFAP95, CSGALNACT1, INPP4B, HIGD1A, CIITA, RAB15, KCND3, ARL15, PEBP1, CACHD1, IVNS1ABP, MBTPS1, APMAP, FMN1, HES1, MYL6, NISCH, DYNLT3, ABCG1, CDH10, RIPOR2, ATOH8, COQ8A, GCNT4, FAP, TUBA4A, SLC5A3, ITGBL1, TNFAIP6, IL11, UGP2, SLC6A20, MTURN, NUDT16, CNTN3, MRC1, ABLIM3, GPR6, CD5, ISL1, CSRP1, P2RY1, BBS5, ITGAV, RPS6KA3, CXCL1, EDNRB, TNIP1, NPR1, S1PR1, C2CD4A, MCF2L2, CEBPD, FAM177A1, TPPP, PRSS23, SAA2, GPRASP2, GUCY1B1, SLC18A2, CTSC, COL18A1, GPX2, SCPEP1, CNN1, GPM6B, ITGB1, A2M, H2BC5, GAD2, SELENBP1, ACKR3, PPP4R4, ALDH1L1, HPX, PCDH7, HIF3A, VMP1, SLC4A8, DPYSL3, TBKBP1, DAPL1, CYFIP2, INPP5F, TLR5, PDZD8, IL1RN, CTAGE6, MSANTD3, CNRIP1, FHL5, SLC35D3, FAM110B, OTULINL, WDR72, NAT16, EDIL3, TUBA1A, KDELR1, ETNK2, TOX, SLC29A1, DHX32, ZC3H14, TUBB6, SERPINE1, IL1R1, ARID5A, PRKACB, ZNF189, FGL1, CTNNA1, CDC14A, RBM20, GIMAP4, MLIP, TMEM87B, TNFAIP2, FLVCR2, PLXNA1, TSKU, ACLY, ERAP1, VAT1, TBC1D8, SERTM1, NES, TUBB2B, SLC1A3, MMP7, SSTR2, FAM181B, SLC36A4, B2M, MARCHF8, KLF9, ZNF831, OLFM2, H2BC21, ZNF853, SVEP1, KCNT2, NID1, MME, ARSG, FBXO31, EDN3, HERC2, TBC1D10A, MRLN, TBC1D30, MARK1, HSD11B2, VIPR1, GREM2, PKP2, PPARA, TBL1XR1, ANGPTL2, MX1, JCAD, BPIFC, FAXDC2, BMF, WHRN, DIRAS3, UBA6, PAM, F5, ACP5, KCNH6, CRABP2, VWF, ERG28, SNX22, MET, TUB, PPM1B, SLC27A3, THBS1, C14orf132, APOD, ANTXR2, FAT1, SYT8, CLTCL1, GALNT18, COL15A1, USP9X, TNFRSF11B, SIGLEC10, F10, SLC22A4, CHGA, PDLIM4, SLC22A3, NEDD4L, TIAM1, ALDH1L2, C1QTNF1, EMP2, COMP, GLIPR1, NAB2, DCP2, MCHR1, CDX2, FBLN5, TFF1, KLHL29, MT1E, ITGA7, H2AC6, PCYOX1, FN1, SORL1, GLUD1, ALDH2, MPZL2, ESYT1, ESM1, H6PD, TYK2, TOB2, DLG5, GCK, PDK4, CHODL, LDLRAP1, CTSD, MYH10, PGRMC2, AMY2B, TRIM8, MAOA, NMNAT2, LSS, C1QA, CNGA3, ABAT, LBP, JAG1, SIK1, SLC44A2, OTUD4, RFFL, GPR68, MTSS2, HELZ2, AMIGO2, F11, TMSB4X, ECM1, PDXDC1, IAPP, SCN9A, TXNIP, FYB2, OGT, MAP3K5, SRD5A1, DGAT2, ADAMTSL2, BCAM, RTN4RL1, KCNK3, H1-4, HPN, LGI3, TSHZ3, UNC5CL, CCNQ, NPNT, CDK6, TPM1, TP63, BMERB1, NR3C1, CEP126, SLC37A4, MMP10, TMEM236, JDP2, NPPB, KLHL41, AKR1C1, KRT6B, H1-0, GPC1, TNFRSF19, GRAMD4, SPARCL1, TTC39C, RAB3GAP2, GPRIN1, LAMB3, ATP13A3, GP2, ZNF860, SLC45A3, PTPRZ1, EDARADD, MMP19, PID1, VCF1, RAB26, ASB9, NHERF1, CD163, STX12, SHROOM3, KCNQ3, ST18, IRGQ, CKB, RHOB, TMEM63C, YWHAH, PCDH10, IRAK2, C6, PGR, VLDLR, PGM2L1, ASAP1, CD81, SUSD2, TUBB3, SORT1, OCRL, GRB10, MMRN2, PCSK1, DUSP26, ARHGEF26, TEP1, ERICH5, PRSS8, KCTD12, TLE1, RAB11FIP1, ELN, TECR, PER1, KCNK16, WARS1, HIP1, YPEL2, PRLR, DISP3, SAMHD1, NFKB2, CLEC14A, IFITM2, DNAJA4, GLA, LRP11, PSD4, PPARGC1A, JMJD1C, LOX, GINS2, CRELD2, TMEM64, NSG1, PPM1E, WDFY2, GPRIN3, ARVCF, AHCYL1, PHTF2, NFIB, TPH1, MSN, CHRNA3, MT1F, PODN, RAB40C, SCUBE2, ST3GAL6, HBEGF, SLC30A8, NRP2, MACF1, SGK2, PIAS1, CEMIP, GIMAP6, MYO3A, NQO1, MT1G, EMILIN1, CADM1, YPEL5, VWA8, SEC22C, PRR15L, SPSB1, MUC15, STK36, TCAF1, BMAL2, XPR1, CLDN2, RGS5, C1QC, NT5E, DCN, LNX2, AZGP1, MT2A, IL6, CHP1, FOXP1, HS3ST3A1, GC, SLC3A2, PTPRN2, KIAA1671, TMPRSS2, IL23A, NECAP2, GREM1, SOX4, MRAP2, LAMA4, NREP, NAV2, PAIP2B, APBB2, ELAVL4, RASGRP3, DHRS2, ACOT11, TMEM37, FXYD2, RIN2, MAGED2, CRH, ARRDC4, XG, KCNH2, KLKB1, CYP1A1, COBLL1, SPTSSB

Column: mmc2.xlsx-Common-Ensembl_Gene_ID
Genes (544): KCNJ8, PLCH2, ELMO1, ETV1, SORT1, IER3, LOXL4, ALDH6A1, PRKCH, SIK1, TNFSF10, F10, TUBB3, HIGD1A, PODN, TACC2, DIRAS3, KCNH2, DOCK10, IQSEC1, ANTXR2, DISP3, RTN4, LDLRAP1, MEGF9, SLC6A4, SV2B, AMIGO2, SLC37A4, OPN3, CADPS, ITGA1, F5, P2RY1, VTN, RAB11FIP1, NDC1, ARL10, SRSF3, PCYOX1, SRXN1, OTULINL, MT1F, C1GALT1, HIVEP1, CYP1A1, FKBP5, ABHD2, PMAIP1, ERO1B, RCN1, SGK1, RHOBTB3, H1-4, BMERB1, MTMR11, NAXE, RPS6KA3, SFRP1, PRKACB, BHLHE40, GPR68, CRYBA2, ID4, MAT2A, PAX6, PTPRN, KLHL21, MYH10, MT2A, PKIA, MGAT4C, THRA, UCN3, CPD, PCSK1, KCNK16, ING2, PIK3R1, SST, SAMD5, PTPN3, NR3C1, TSKU, ID2, RHOB, PPP1R3B, SCN9A, PDE8B, SGPP2, RAB3B, GPD2, CLUH, CHGA, PLAGL2, SPSB1, ECEL1, MBNL1, FAM131C, IER5L, MBNL3, TMEM63C, PPP5C, TMEM200A, NFIA, ABCC5, GLS, CASTOR1, SLC3A2, CDX2, FAM110B, PCSK2, OPTN, ATP1A1, DHRS2, SLC38A4, GPCPD1, SRD5A1, TMEM150C, MAP3K5, SHROOM3, APMAP, CDH2, KANK2, SLC39A14, HIF3A, CHKA, SASH1, IL6R, UGDH, ITGAV, CLPTM1L, EYS, CEBPD, ATF6, TMSB4X, TSHZ3, ACTG1, FAM222A, PLIN2, BCAM, NT5DC2, SEC11C, C1QBP, SPTBN1, CDH6, VIL1, FAXDC2, PTK7, ARRDC3, NKX2-2, TLE1, FADS1, CD200, SEMA6D, ESRRG, COL7A1, TAGLN3, WWC1, B3GNT5, CRELD2, CDH22, SHROOM2, S100A11, DNAJC12, PRR15L, NPR1, YPEL5, KCNK17, TMEM37, CCDC6, CASTOR2, CES4A, PRUNE2, ERRFI1, DST, APBB1, ASCL1, PLD1, KLF10, WSCD2, HKDC1, EXOC8, CNTN3, DCBLD2, TNFRSF19, TCAF1, BMP5, ST6GALNAC5, STMN2, SIPA1L2, ZNF608, RAB3IP, ITGB1, ALCAM, CRY2, TPH1, ABLIM1, LMO1, DTX3L, ASB9, EMB, DPYD, PPP1R3C, FN1, PTPRZ1, MCF2L, TMEM61, ZBTB16, GCNT4, ALDH1A1, NT5E, NHS, AKR1C1, TPCN1, MT1X, GCK, EDN3, FHOD3, DGAT2, PHLDA1, SDK1, RXRA, PDX1, MRLN, SLC7A2, SUCO, SLC6A6, ATP9A, UNC5D, SYT11, CA8, ZNF385D, SSH2, PRSS23, SCG5, ESYT1, SGCD, SUSD2, SLC15A1, RASA4, COBLL1, NCAM1, CNGA3, BACH2, RASSF4, PKP2, TFCP2L1, TUBA1A, AKR1C2, CIROZ, IARS1, ABAT, DAPL1, CDKN1A, PPP1R14C, CD99, RAP1GAP, IRS2, CADM1, VEGFA, GALNT10, FOXP2, NREP, ADGRG2, KCNA5, CDC14A, SYT7, LRP10, MAB21L4, SLCO5A1, GPRIN3, IAPP, PALM2AKAP2, NUDT16, SLC16A12, TIMP3, CSRP1, GCH1, H2BC21, TMEM64, BAMBI, CAVIN3, RALGDS, GPM6B, PRXL2A, ENO1, ATP2B2, NFKBIZ, CCND3, SMARCA1, AGT, STK39, FXYD2, MMRN1, EHBP1, HOMER2, MTURN, MACF1, RTN4RL1, INSR, PPP2R2B, H2AC6, GRIA4, GLUD1, DHX32, CPLX2, CSRP2, TSHZ2, ADGRG1, APBB2, GC, OLFM2, CKB, CRACD, SERTM1, MYO1B, UNC5A, RGS4, AHCYL1, SLC43A2, FGFR3, MRO, MBOAT4, TENT5C, TNFRSF21, ANXA6, SYT4, GINS2, ARRDC4, ACSL1, FBXO31, PAQR8, MAF, USP2, MARCKS, CD44, CEP126, KCNK3, CNOT12, VIPR1, GAD2, TFEB, TBC1D10A, ZNRF1, FFAR1, G6PC2, EPHA4, CACNA1H, CDKN1C, GJD2, FKBP1B, PFN1, MIMS2, ARVCF, KIAA1671, SLC30A8, SGK2, SLC4A8, SOBP, EDARADD, DBN1, KIAA0040, PITPNM2, TENM3, SNX22, NAV2, KIRREL3, MYL6, ATP1B1, MAOA, TMEM132B, LRATD2, PGR, ELAPOR1, GSTM2, NET1, SSTR2, IRAK3, FYB2, SLC16A7, TTC39C, PPP4R4, ALDOA, CDC42EP3, GYG1, HS3ST1, KDELR1, CACHD1, A1CF, CLDN4, RGS17, ZNF831, TGFBR3, PLK2, TNFRSF12A, KLHL41, SOX4, WDR13, NPTX2, SLC2A13, MYO3A, MAFB, TMEM132A, AMACR, CD81, NEDD4L, IDS, FFAR2, LXN, SEL1L3, SLC7A14, SMPD1, SMIM24, GREB1, TOR1AIP2, RAB26, PDXDC1, TPM1, RBP1, LRFN2, KCNQ3, TTYH2, FTL, FZD1, XK, RANGAP1, EMP2, PTPRJ, MID1, NKX6-1, FAM181B, MAGED2, TCN2, ATP2A3, INPP4B, SHISAL1, YPEL2, SLC39A6, SIM1, SORL1, PPM1L, TSC22D1, PARM1, NCAPD2, ARID5A, GNAI1, H2BC5, TSC22D3, NTN1, PDE3B, SLC6A19, TMOD1, PERP, GPX2, TUBB2B, NISCH, TYK2, PTGS2, HMGB1, SELENOP, GALNT18, ST18, MAST4, SLC29A1, CYFIP2, TP53INP1, USP9X, CDC42EP4, STX12, PARP9, VLDLR, CTAGE6, PLXNC1, NR0B1, RASD1, VAT1, SHISAL2B, C12orf75, C14orf132, COL22A1, TUBB, ST3GAL6, SSC5D, CACNB2, SLC35D3, TUBB6, STXBP5, EXPH5, ZNF462, CYB5A, RASGRF1, ELL2, PDK3, PDCD4, BANK1, TUBA1B, NPY, LLGL2, DSC2, KCNC4, GEM, JAK1, PLEK2, COQ8A, SPTSSB, VGF, TCAF2, SPC25, FMN1, EPB41L4B, MYO10, GPRIN1, H4C14, HELZ2, IL1R1, CDKN2B, HGD, MLLT3, LRP11, ACACB, KLHL29, SYT16, FAT1, PFKFB2, IGF2, GAPDH, SLC16A9, ISL1, PLXNA1, SPRY1, KCNJ16, MET, PTMS, BMF, ID1, PDZK1, SOX11, IRGQ, H2BC8, LSAMP, RIMKLA, SUSD4, TECR

Column: mmc2.xlsx-Common-Gene_Name
Genes (546): SLC16A12, PCSK1, KLHL29, TCAF2, RBP1, KLHL21, PDK3, CSRP2, SPRY1, ATP2A3, SUSD4, KCNH2, CACNA1H, C1GALT1, RXRA, TMOD1, H2AC19, CNGA3, BACH2, MTMR11, ARVCF, GALNT18, C12orf75, SEC11C, CDC42EP3, TNFSF10, SLC6A6, RAP1GAP, GPX2, SIM1, SLC3A2, SAMD5, DIRAS3, HOMER2, LOXL4, IRS2, GAD2, GPRIN1, FXYD2, MBNL3, TFCP2L1, SHISAL1, BAMBI, ST3GAL6, FTL, SPC25, SUSD2, AGT, MYO3A, HIVEP1, HKDC1, PRSS23, PLIN2, TFEB, RGS17, ATP1B1, H1-4, CDH6, GAPDH, ZNF608, NT5E, SLC15A1, MAP3K5, KCNC4, NISCH, PPP2R2B, DCBLD2, FYB2, GCK, CADPS, KCNK16, SLC2A13, VLDLR, PERP, FADS1, SPTBN1, AMIGO2, CIROZ, CPD, ASCL1, ZNF385D, CLDN4, NPY, AKR1C1, NKX6-1, SOX11, PALM2AKAP2, MARCKS, NR3C1, ALDH6A1, CDC14A, UCN3, LRATD2, MMRN1, TMEM150C, TPM1, AMACR, PPP1R3B, HS3ST1, ERO1B, MLLT3, INSR, SMPD1, RTN4RL1, NHS, ING2, CDC42EP4, CKB, CACNB2, APBB2, SLC7A14, MAT2A, SLC16A7, GSTM2, SASH1, IQSEC1, PRR15L, MID1, RPS6KA3, CD200, MCF2L, SLC38A4, TENT5C, ID2, FMN1, ALDOA, SRXN1, BHLHE40, LSAMP, GPR68, TMEM200A, DHX32, DPYD, RASGRF1, SV2B, CRELD2, CPLX2, YPEL5, SLC6A4, TAGLN3, CTAGE6, STX12, TMEM61, ZNF462, BCAM, STK39, PDE3B, SSH2, PRKACB, KIAA1671, ST6GALNAC5, GNAI1, EYS, EDARADD, KLHL41, COL22A1, NR0B1, B3GNT5, SUCO, MRLN, GPCPD1, RAB3B, TENM3, STMN2, SLC43A2, ALDH1A1, MT1F, EDN3, CEP126, IRGQ, TECR, ALCAM, INPP4B, KANK2, TNFRSF19, KCNQ3, MGAT4C, PDE8B, IAPP, PPP1R3C, ELMO1, NAXE, PLK2, ID4, TSKU, SLC6A19, PDZK1, DST, IL1R1, ITGB1, TUBB6, H2BC21, ATP9A, RTN4, UNC5A, ECEL1, DNAJC12, YPEL2, CLUH, SLC16A9, SLC29A1, ERRFI1, SERTM1, TCAF1, ISL1, RAB3IP, HGD, CCDC6, FAM110B, ESRRG, RASD1, CD99, OPTN, VGF, BANK1, SYT4, NDC1, FAM222A, ADGRG1, SLC39A6, PGR, CDH2, ANTXR2, KCNJ16, TGFBR3, CRY2, EHBP1, EPHA4, FAT1, SGPP2, C1QBP, NT5DC2, GREB1, NCAM1, SRSF3, PFN1, GCH1, PTPRJ, PAX6, HMGB1, TMEM132B, ST18, UGDH, SIPA1L2, G6PC2, SYT7, TMEM132A, ARRDC3, TUBA1B, SGK1, AKR1C2, PHLDA1, SOX4, ACSL1, CYB5A, CNTN3, MYH10, PTPRZ1, KIRREL3, ZNF831, PLXNC1, OTULINL, ABAT, FAM181B, ABCC5, FBXO31, ITGA1, CD81, NET1, MAFB, NREP, CDX2, C14orf132, MT2A, RASA4, RAB11FIP1, NPTX2, PLCH2, SGK2, DISP3, ITGAV, GLUD1, MET, TIMP3, CHGA, NCAPD2, NEDD4L, SORL1, FKBP5, RHOBTB3, EXPH5, USP2, GPD2, EXOC8, DSC2, IER3, DBN1, GPRIN3, IARS1, TUBB3, TLE1, SPTSSB, ASB9, MAOA, MAB21L4, ABLIM1, BMERB1, NPR1, GEM, SYT11, TNFRSF21, CEBPD, LDLRAP1, HELZ2, MBNL1, MRO, PIK3R1, SLC39A14, VIPR1, DHRS2, TP53INP1, MTURN, CLPTM1L, JAK1, LXN, F10, WSCD2, PCYOX1, MIMS2, FFAR1, THRA, ID1, COQ8A, RANGAP1, AHCYL1, MAF, PPP5C, CRYBA2, MYO1B, PRXL2A, EPB41L4B, PTPN3, HIF3A, TOR1AIP2, PKP2, KIAA0040, ATP2B2, PTK7, DOCK10, GCNT4, PTGS2, OLFM2, FN1, NTN1, KDELR1, MACF1, PODN, ESYT1, RCN1, FZD1, TPCN1, P2RY1, TACC2, SYT16, NKX2-2, GLS, CDKN1C, TTC39C, PPP4R4, ARL10, CAVIN3, CADM1, IL6R, PLAGL2, ZBTB16, EMP2, PMAIP1, RASSF4, SST, GALNT10, ABHD2, ATP1A1, H4C14, SMIM24, CACHD1, PARM1, LRP10, IER5L, TTYH2, PTPRN, A1CF, SOBP, IRAK3, NAV2, TPH1, SCN9A, SLC4A8, ADGRG2, MYL6, IDS, RGS4, GYG1, CD44, SLC37A4, TMEM64, NFKBIZ, H2AC18, VIL1, HIGD1A, SNX22, TSC22D1, OPN3, SDK1, GINS2, RHOB, SRD5A1, SGCD, CDH22, SHROOM2, TUBA1A, WDR13, ZNRF1, CYP1A1, FAXDC2, TCN2, SSTR2, RAB26, IGF2, EMB, PARP9, SEMA6D, TNFRSF12A, SLCO5A1, TUBB, CHKA, SMARCA1, WWC1, TSC22D3, TYK2, MBOAT4, VTN, PLEK2, ELL2, DTX3L, XK, LMO1, APMAP, FHOD3, PLXNA1, PPM1L, BMF, DGAT2, PLD1, MEGF9, PPP1R14C, PRKCH, SCG5, S100A11, MAGED2, TMEM63C, GC, SORT1, PTMS, FAM131C, TBC1D10A, CA8, MT1X, LLGL2, ELAPOR1, CES4A, PDX1, ARRDC4, ENO1, PKIA, CSRP1, SLC7A2, PITPNM2, H2BC5, SHROOM3, STXBP5, PDCD4, RIMKLA, PFKFB2, FOXP2, PDXDC1, NFIA, DAPL1, H2BC8, PCSK2, SIK1, ACTG1, KCNK17, SLC30A8, LRP11, APBB1, SFRP1, PRUNE2, MAST4, CASTOR1, GRIA4, TSHZ2, SELENOP, TMSB4X, FFAR2, VEGFA, MYO10, ACACB, CASTOR2, UNC5D, KLF10, FGFR3, TMEM37, PAQR8, KCNJ8, BMP5, CRACD, F5, FKBP1B, GPM6B, TUBB2B, CNOT12, RALGDS, SPSB1, SLC35D3, ARID5A, TSHZ3, CDKN1A, KCNK3, NUDT16, KCNA5, USP9X, GJD2, H2AC6, ATF6, ANXA6, COBLL1, LRFN2, CCND3, COL7A1, CYFIP2, SEL1L3, CDKN2B, SHISAL2B, VAT1, SSC5D, ETV1
